Paper: PMC12552306
Source: Rummagene, which extracts columns of genes from supplementary tables. Genes are given as human symbols even where the study used another organism, and not in the table's order.

Column: 277_2025_6589_MOESM3_ESM.xlsx-Sheet1-Gene_Symbol
Genes (128): CXCR5 SMO MSH6 AURKA ZP4 SMC1A BCL7A KDM5A H1-4 BRD4 DTX1 PRDM1 NFKB2 PDGFRA BRCA2 APC2 PIK3R2 FLT1 XPO1 FGFR3 TET2 ERBB2 TNFRSF14 PLCG1 KLHL6 ZNF217 PLCG2 NOTCH1 KMT2A PAX5 FAT3 DNMT3B INPP4B ABCB1 CHD8 IRF8 PCLO MGA SOX11 RHOA FOXO3 PTEN BCL11B AKT1 TET3 LRRK2 RELN DNMT3A GADD45B PDGFRB BRAF MYH9 ATP10B CHPF2 XBP1 PIM1 MSH2 MEN1 SMAD4 CHEK2 ZAP70 BCORL1 CD28 ARID1B AR CHD3 PCBP1 MED12 ECT2L TCF3 MGAM STAT3 DDR2 CBL ACTB SPEN H1-2 CUL4B ROS1 WWOX ATR RUNX1T1 SH2D1A KMT2C ALOX12B HLA-B KCNH8 MEF2C AXL CTNNB1 FYN TP53 BRD9 STAT5B TBL1XR1 CSNK2B GRIN2A PRKDC ASXL3 SMARCA4 EPHA3 PMS2 NOTCH2 SOCS1 H2AC17 CREBBP FANCD2 VAV1 INHBA TRRAP IGF1R CCND2 PARP1 ALK TRAF3 ZEB1 NCOR2 BRIP1 PTPRD ARID1A KDR INPP5D BUB1B NSD2 SH2B3 PTCH1 MAP3K6 IDH2
